Paper: PMC11742111
Gene lists read by software from the paper's tables and supplementary files (Rummagene). Names were converted to human gene symbols, whatever the organism studied; row order is not kept.

Column: mbc-36-ar2.nxml-TABLE_1-Unnamed_1
Genes (41): RPL10, RPL10A, RPL11, RPL12, RPL13A, RPL14, RPL15, RPL17, RPL18, RPL18A, RPL19, RPL21, RPL22, RPL23, RPL23A, RPL26, RPL27, RPL27A, RPL28, RPL29, RPL3, RPL30, RPL31, RPL32, RPL34, RPL35, RPL35A, RPL36, RPL36A, RPL37, RPL38, RPL39, RPL4, RPL41, RPL5, RPL6, RPL7, RPL7A, RPL8, RPL9, RPLP0
